Paper: PMC6657044 (part 1 of 3)
Gene lists read by software from the paper's tables and supplementary files (Rummagene). Names were converted to human gene symbols, whatever the organism studied; row order is not kept.

Column: 12920_2019_542_MOESM2_ESM.xlsx-S1-gene
Caption: theoretically identical. The relative distributions of mutations per gene can be seen in Fig. **2**  Tables S1-S9. (XLSX 1175 kb)
Genes (2088): NPHS1, SMPDL3A, ZNF277, USP45, MAP9, IGF2, SLF1, BTN3A2, FAM187B, PBLD, TMPRSS11D, SLC46A2, LMAN2L, RIPK3, P2RX2, IDI2, GALNT3, ANGPTL7, POFUT3, PYHIN1, MTO1, FMO2, VPS13B, SDSL, CD1C, EPB42, TTC12, C6, LZTS2, MUC4, SLC25A40, QRICH2, NEK4, GAA, CACNA1E, FAM151B, CLEC4A, GLYATL3, NRAP, ELSPBP1, GFRA1, BPIFB3, PRSS12, FAM162B, MYH7B, UTS2B, IGFL1, ENPEP, DBT, EML3, CDH16, ATAT1, OGFOD3, TPMT, SCGB1D1, CARD6, AURKB, SLC25A23, HAL, TDRD9, EGFL8, CIMAP2, PANK4, ZFAND1, NEK11, KIF20A, ACOT8, FSCN3, CST4, SLFNL1, COG5, FAM216A, CD163L1, PIGB, SPATA45, SELP, FBXL8, AHSG, ORC5, ARHGEF28, ACAA2, SAXO4, ST6GALNAC6, SH2D4A, HSPA12B, PDZK1, OBSL1, SCARA5, TEX14, ANKRD30A, IRAK2, HSP90AA1, SLC25A39, CFAP45, LRCH3, RAB23, MUC22, CDH19, ERAP2, TTLL5, FGL1, C11orf21, CRISP1, ATP8B3, SAMD4A, MTUS1, NBEAL1, PHIP, SASS6, CFH, MMP9, HTATIP2, NENF, MSH4, RORC, CFHR1, CFAP61, ANKK1, MNDA, FANCM, STN1, CAPS2, CCN4, TNKS2, CSF3R, SLC16A13, SLC45A4, TTLL13, ZNF410, FSAF1, HMCN1, CFAP100, FMO5, DDX11, METTL1, VIT, DCST2, TRIM31, LY9, FAM216B, UNC50, MARCHF10, MYH4, ZSCAN30, C11orf71, CDHR5, STAB1, ZDHHC16, FBXL4, FUT6, SERPINA9, DDO, LETMD1, CORIN, CHAT, BBS1, RNFT1, HRG, TUBA3D, SACK1H, PINK1, PPT1, SCTR, TMC5, IFNK, MFSD1, CDKL3, TRPM5, SLC25A31, PSG9, AHI1, PLOD1, DYTN, KLHL27, UGT1A4, HHLA2, ATP7B, TRAM1, ZNF343, PWP1, TTLL9, SIRT2, ALDH3B1, CCDC14, IGFL4, SMURF1, TNFRSF25, UGT1A10, UBE2U, CYP4X1, CAPN12, DNAJC5B, OXR1, MICA, ZACN, IL38, PON3, ART1, SERPINB9, FAM186A, DNAH6, PLCD4, TMEM134, MRPS31, EFCAB13, PCDHGA10, AACS, CROT, ACE, AGER, MCEE, ZNF442, PLEKHG4B, EVPL, WDR19, MPZL3, NDUFAF5, GBP4, WNT10A, FIBCD1, NLRP4, IMPG2, RC3H1, LIPE, COL6A6, BCS1L, LILRB1, HNRNPLL, ADGRF3, ZNF101, SLC5A11, MS4A14, RANGRF, NHERF4, DCLRE1A, ADAMDEC1, LCN8, PLA2G4D, SLC36A4, ANKRD23, PCDHGC5, COL6A3, SDHB, MSH5, ZFP91, SLC27A3, LRRC39, SLC5A2, FBXO16, CYP2R1, SIGLEC8, PUM3, CABP4, GARIN6, GIPR, XRCC1, HTR2B, TMEM145, BAP1, ZMYM5, EPS8L1, ZSWIM1, NUP62, DLL3, ZNF426, C16orf89, METTL3, OVCH1, SKIC3, COQ2, GASK1B, GPHN, TMEM143, FAM221A, KRT35, PPID, HERC6, ECM2, PRPH, DRC8, POLN, PINX1, A2ML1, PIK3C2G, C9, HYKK, MICAL2, ABCG2, SPAG4, HGFAC, CEACAM7, RABEP2, PIWIL4, HMGCS2, OLAH, SIGLEC1, ANKMY1, RHD, CST11, CYP4F12, GRAMD1A, KBTBD12, PCSK9, TALDO1, GCKR, RAD52, ZP1, APOBEC1, EFHB, ALOX15B, FRMPD2, SLC26A3, CLHC1, IFTAP, TRPV3, MMP21, SPTBN5, NPHP1, BAHD1, LRRK2, MRPS14, DCD, KIF24, PALLD, ACOX3, CEACAM21, EFCAB3, TTLL10, ATP9B, CRISPLD1, C5, IQCN, ADD2, MED26, ROM1, SFTPD, GEMIN5, RETREG2, CFAP96, DNASE2B, IFIH1, LTK, TMEM267, NCCRP1, ATP10B, DISP3, HBP1, LRRFIP2, ALOX12, SLC25A19, ARHGEF37, VNN2, ZNF577, TGM7, DCK, HARS2, LDHD, GCNT2, GBP5, CEP152, ASB16, TPH1, PTPN18, OTOP1, DPY19L2, CXCL11, IL11RA, MAK, ZCCHC4, TMPRSS9, ORC3, RPAP1, NQO1, GTPBP8, CREB3L3, ABHD18, ERICH1, CMPK2, KIF18A, REG3G, ENDOU, ZSCAN16, DYDC2, PGPEP1L, DUSP4, ALDH4A1, ACIN1, CD109, ERCC3, FAM8A1, LARGE2, ALDH1L2, ERN2, SLC25A47, PRDM7, TARS2, ANLN, SLC16A10, EEFSEC, MYLK2, MATN4, ERICH5, CWH43, GOSR2, AS3MT, PIGK, SLC10A1, ALG14, MPP7, TOP1MT, HIBCH, CPO, FCRL2, CFAP44, TAP1, FER1L6, RESP18, RPL3L, ACSM1, SULT1A1, XRRA1, GPR137B, APLF, ELOVL7, TRIB3, CST9L, PARM1, MOK, SLC28A3, NMRK2, PGAM2, DIS3, ZNF692, VILL, SELL, ILDR1, SERPINI2, C11orf16, AMZ1, ZC2HC1C, WDR81, THAP8, INMT, ASIC3, RBKS, ZNF211, OCM2, KLK13, PER2, AHCTF1, SLC6A18, CREB3, ARGFX, PLB1, ANXA9, PXDNL, AXL, ATP10D, DEFA4, GUCA1B, BPIFA1, AVIL, CENPQ, ACOT12, ZNHIT1, CLEC11A, SEMA3A, C10orf53, WDR74, ZBBX, HHIPL2, ACBD4, CHTF18, CAPS, PPP1R42, PRPSAP1, MTHFD1L, FCRL1, NCKIPSD, SNED1, KLK14, FAM174B, LRTM1, AGMAT, AIFM2, PZP, TSTD2, MMP3, ABCB6, NLRP14, SPAG16, NPEPL1, TIMD4, ASB10, KLC3, AOPEP, TEP1, TMPRSS7, BUD23, PLEKHG7, BTBD9, GSTA5, SLC47A1, SH3TC2, TMC1, TNK1, C1orf94, TNFSF18, CYP2J2, CYP4A22, SPAG8, CCDC81, SCD, LARS1, RAB25, USHBP1, EHD3, JMJD4, VWA3B, CPM, GSG1, ANKFN1, SSUH2, PVRIG, CPA3, ST3GAL6, AOC2, TMPRSS5, MICALL2, FGGY, CFAP77, DAW1, TTC21A, FBLIM1, NIPSNAP3A, MSRA, SPATA18, HLTF, LY6G6F, CCNI2, AKR1C3, TATDN3, RDH12, RASSF6, LMNTD2, AK3, HMMR, PLD4, PRR27, NID2, CCL24, ADGRE3, QTMAN, REM2, CCDC149, ANK1, MS4A6A, SLC22A24, SH2D3A, SLC44A3, PCDHA9, WASHC5, TRAP1, EXOC3L1, ZAN, XDH, SLCO1B1, DMGDH, CHD1L, AOX1, DPP4, CYP27A1, CES5A, CEP135, NRIP3, DNAH1, TRMO, ANAPC5, SMPDL3B, DLEC1, MARVELD2, OVGP1, SYNJ2, ZDHHC23, DAPL1, ZNF556, CFAP73, NPPA, AQP7, METTL27, TP53AIP1, GSDMD, MMRN2, BPIFA3, LRRC74A, TG, YME1L1, TRIM45, CFAP299, PIGG, ADAMTS20, ABCB11, ALDH1L1, MEP1B, RAPGEF6, CHN2, CEP164, DPYS, FCRL6, MMP27, SLC25A21, ASTN2, RAB3GAP1, SPATA33, IFT81, INSC, ZFYVE26, MCM3, ADCY10, MORN4, DCDC1, NWD1, PCDHGA9, ABCB5, CD3D, B4GALT7, SLC15A3, CAT, GALNT17, CYP3A43, MAMDC4, DZANK1, SLC34A1, PPP1R15A, GALNT5, GHDC, PUS7L, PHLDB3, SPACA7, ADAMTS14, PRTFDC1, KLK4, CORO7, POGLUT3, SLC25A45, MICB, FAM177B, POLR2E, ZNF582, KRT36, KIR2DL1, EDEM1, HEATR9, SLCO1C1, NTSR2, GARIN1A, UGGT2, CDK5RAP1, SLC22A2, NPNT, UGT2B10, TP53TG5, NRCAM, CYP2C8, AGPAT2, DGUOK, GDPD3, STOX1, REXO4, LMBR1L, TCEA3, KRR1, FRMD1, SLC26A2, RAD51B, PCOLCE2, DNAH14, MBIP, PLA2G2D, TRIM40, PTCHD3, TNK2, UGT2B11, TSLIG3C, GARIN5A, MYRFL, CDC27, KLRG2, PAPSS1, PGGHG, DNAI7, NEURL2, C20orf96, ANGEL1, PON1, ZNF212, CIMIP2B, UTS2, CFTR, NMS, AKNAD1, CIAO1, TTC23L, FIMP1, TMEM95, CHMP2B, VWA3A, LIMS1, SLC6A19, MYH13, RGL3, LNPEP, SLC22A14, GRHPR, SULT1A2, GLDC, AMBN, RFX6, MSS51, NOC2L, PXT1, ZNF571, GIMAP4, CCDC170, DDX43, ADAM18, CATSPERT, NCR1, MYH8, LILRB5, RXFP1, HAVCR1, DHRS7, PADI3, C12orf42, ROPN1L, NME1-NME2, GPNMB, TOP6BL, CCDC191, FYB2, AAMDC, RUSF1, KCNQ1, EFCAB5, GPR142, FCN3, ABCC6, CNKSR1, GPLD1, PKHD1L1, SUMF2, ABCA8, SAPCD1, DUOX2, ACSM3, IL22RA2, KLHL31, APOC4, COX6B2, HEATR4, ABHD4, MTARC1, ABCA10, GYS2, SLC14A2, CPB2, STPG2, ERCC6, ZP4, POLK, ENTPD3, SSH3, RNF32, TRIP11, CR2, ADAP2, OPRM1, CLPSL1, IFI27L1, BRICD5, CC2D2B, MMD2, ADHFE1, TEX9, FUT2, GUCA1C, LILRA3, CYP2C19, PCCB, HSD17B2, SEMG2, TACC2, GALC, SETD1B, HSD17B13, PADI4, FAM151A, PDIA2, TTC29, EFCAB12, DHRS4, ZNF772, TRIM5, COL28A1, USP50, ARG2, THBS4, SCNN1D, MISP, COL20A1, CNGB1, COXFA4L3, CHI3L2, MCM2, CLPB, DYSF, ITIH1, ZNF568, ACP3, OTOF, PHYHD1, KIF9, DCAKD, GALNT14, C1orf87, BCLAF1, PCDHAC1, NAALADL2, SULT1B1, IRAK1BP1, SART1, CSN2, CYP2A6, NUCB1, CCDC171, CD33, UROC1, QTGAL, ZNF429, LRRC56, NPSR1, LRRC34, TGM4, CFAP97D1, OAS2, MRPS15, CACNA2D4, JMJD8, FSD2, ARHGAP9, SLC25A41, ABCC10, IRAK3, GUCY2C, DMXL1, GNAT3, NUPR1, SORBS3, CETP, CPA1, C11orf65, TMED3, FAM227B, NLN, NLRP9, SMIM43, BLM, C18orf21, SKIC2, SURF2, ATPSCKMT, IDO2, SNAPC4, TRPM1, PGBD1, DEDD, MRM3, MAP3K19, SERPINA10, IGSF10, METRN, ARHGEF25, CFAP251, CD300C, PRSS53, PSMC6, GZMM, BRCA2, CIMAP1C, TACC1, DELE1, PRIMPOL, ATP13A5, ALOX15, GLIPR1L2, FAXDC2, SLC22A25, UFL1, PLVAP, CTSW, ADCK1, TM4SF19, ADAM8, CCDC178, ZNF100, GSDMC, CFAP43, RPS6KC1, ABCA7, SRA1, CYP1A1, BAZ2B, CD44, GOT1L1, SERPINB12, NPHP3, CCDC27, NRIP2, CNBD2, DNAH3, COPA, WDR90, CST2, PMS1, TRIM63, NLRP13, RASAL1, CATSPER4, ADAM2, CD209, ODF2L, DYNC2H1, MCM8, MTERF4, TMEM45A, ABLIM3, TDRD6, IFNL1, HELZ2, VEPH1, NME9, ASPH, ANXA3, ME3, WDR46, TMCO4, EPHX2, C6orf118, NTHL1, NMRAL1, CD207, NPC1L1, GUF1, PRH1, MARCO, TP53I3, HHATL, CCDC198, THNSL2, CEP89, CEP290, ZFP69, TMEM82, TEKT3, DHRS2, TYRP1, LRGUK, WFDC1, SIDT1, TMEM176B, GRB14, PKD2L1, MIIP, AOAH, LSMEM2, NECAB2, PALS1, S100A4, ABRA, ASB15, LRRC53, ASIC5, CARD19, IQCH, EDN3, ZNF317, BPHL, HBM, IGFBPL1, SCRN2, MED8, CFHR2, STEAP4, ANKZF1, NSUN4, TNFAIP6, TACR3, MPIG6B, PHLDB2, PTGIR, CCNH, DGAT2, XIRP2, KRT83, ELMOD3, ANKRD26, C14orf180, DCHS2, GUCA2A, PADI1, GML, DDX25, PPM1J, LIAT1, COX7A2, POMGNT1, IFNLR1, ANKRD62, SERPINB8, CEACAM4, FAM81B, B4GALNT2, MUC17, ALG8, C11orf52, PPP1R18, AHRR, FHIP1B, SCARA3, MEAK7, MGRN1, ADPRHL1, CCDC57, C16orf46, PLEKHH2, OAS1, PCDHA3, ABHD12B, ACOT11, MAP3K6, CARD14, KLHDC9, M1AP, PPIL4, UGT2A2, HEMGN, MEGF11, AP1M2, DLGAP5, CYP2B6, S100A11, RRH, TMCO1, RTKN, SUSD3, SIRPG, DNAI1, KCNK6, DDIAS, GLCE, GRAMD2A, PUSL1, UQCRH, CD1B, ZNF335, RABAC1, CEP128, AAGAB, DNAJC27, JHY, CCDC138, TXNDC15, SLC67A2, FSCN2, PAXX, PLCD1, HDAC4, CNTN2, CCDC175, STARD6, CDHR2, NBPF3, HBB, ACAD10, RPGRIP1L, NEK5, MIA2, ENDOV, CLCN7, SLFN11, ADGRF4, RAD54B, ETFBKMT, LRRC20, IL19, CFAP69, PLA2G7, ZNF418, PLEKHA7, ECHDC2, MPDZ, BNIP5, IFT122, SYT3, DHX58, SMYD4, ARHGEF38, BTN3A3, PRKD1, SIGLEC12, SHQ1, MCOLN3, TCHP, KRT76, DCST1, AFM, DDX59, OASL, C3orf49, CCDC102B, MYBPC2, OLFM4, GSTK1, MAPK15, KIAA0753, TTC39B, CYP7B1, GFRA4, NR1I2, BRD2, MYBPH, ARID4A, C2CD5, CCT6B, PLPP2, PCDHGA6, C17orf67, KRT74, NSUN6, CRYGA, CIDEB, VARS2, ABTB1, CTSK, FAM114A1, RPP25, DNAAF5, FCRL3, MYO3B, KRT38, ZNF585B, PTPRH, SLC4A9, TGM5, STAB2, ENOSF1, RYR1, NMUR2, TACR2, TSPAN19, FKBP15, ADAM22, PDPR, HACL2, GPSM2, ADH7, WDR72, KIAA0408, APAF1, LCA5, CCAR1, KIN, CLEC9A, COL6A5, ATIC, OTULINL, NOTCH4, KIF27, STKLD1, MS4A15, TTLL2, STON1-GTF2A1L, MYL5, CCDC86, SI, CYP2A7, CRISP2, SECTM1, MYO1B, FUCA2, MYOF, TMPRSS11B, KRT24, DUOX1, EMC10, FBN3, EPS8L2, MIPEP, OR7G1, OAS3, NLRX1, KDM4C, PARP3, MMP1, HOXC13, CHIA, LVRN, ARMC12, PPP1R36, PMFBP1, ALLC, TEX15, FAM120B, CLEC4C, ACO1, ERAP1, MSR1, OSMR, PTGR2, RGS22, SPAM1, TRMT10A, TMEM14B, TRIM22, ADGRE2, ACSM2A, SARDH, CEACAM1, DZIP1L, ALPK1, PRRC1, CEP192, SFXN2, KRT73, CCDC38, LRWD1, TRUB1, CES2, VPS13C, DENND2D, MINDY4, TGIF1, ADCY4, CAPN11, BTN2A2, SLC9A9, MYCBPAP, RAD18, CES1, PASK, OLFML1, SCN7A, PIGV, ENKD1, DNAH7, SLC10A2, ADCK2, SLC7A13, WDR38, DOCK1, HARBI1, RGS11, RUNX3, LAMB4, TOR3A, ABHD15, TTLL4, PACC1, PRXL2C, CPA2, TTC31, USP53, GNA14, GZMK, PCDHA11, INTS11, KATNIP, WDR41, VIRMA, POLQ, KRT82, EXO1, REXO2, PDE11A, SBNO1, C17orf107, ABCA13, C16orf78, ISM2, IRAK4, UNC13D, CTSE, RIMS2, CPNE3, IL17RB, GLO1, DSC3, AMPD1, HOOK2, ANKRD60, ABCC12, ELP2, KLKB1, TMEM231, XRCC3, SIGLEC14, LRP2BP, MPP4, NIPSNAP3B, FUCA1, CD1A, FIRRM, PRAMEF2, MMP19, PSG8, CFAP58, PSD2, SPEF2, SERPINA12, ATR, PHTF1, ZNF329, SLC22A15, IQGAP3, ASAH2, ROBO4, VPS41, ACAD11, MCTP2, PLA1A, BLNK, BNIPL, ADAM33, ANKRD42, EPYC, PRB4, SAMD15, UQCC6, NDUFA5, ENPP3, KNL1, SLC2A5, GRK4, PLSCR2, ANXA7, RECK, DCT, TRIM38, RPUSD1, DIS3L, MMP10, AKAP9, SLC5A9, PSG5, PLEKHO2, CCDC66, HTR3D, PLEKHG5, AVEN, INCA1, TMEM67, TARBP1, GTF2F1, CCDC110, MS4A2, GPA33, LTV1, CAPN9, NLRP8, CD300LB, DRAXIN, L3MBTL1, VWA5B1, IL20, GRIN3B, SIGLEC7, SCEL, CCDC63, SLC25A24, CGN, TRPM3, SPATA4, FAM161A, EPSTI1, RAET1L, CRTAP, NOXO1, UTP6, CRACR2A, CD247, PDE4DIP, CRB2, BBX, XIRP1, TRIM54, PPIG, TAS1R1, FCRL4, VWA8, FLYWCH1, TBPL2, CYP4B1, COL7A1, RFC4, NOD2, GSTO2, RETSAT, TRIM17, EHMT2, ANKRD24, FANCC, APTX, DMKN, PCCA, CFI, NLRC4, CA9, ABCC11, C1QTNF8, LCN2, SNTG2, NPC2, CD36, MAN2A2, KLRC1, HEATR6, SYNM, CFAP107, CAPSL, RIPOR3, CMA1, PLAAT1, SCN9A, GMFG, SLC46A3, APPL2, SLC11A1, FBXL13, AKR1B10, CAPG, SIRT5, MNS1, GBP3, THSD4, GDPD4, CDC20B, CD5L, ANO9, PI16, SPATA9, ENGASE, CELA2B, SDHA, JCHAIN, SLAMF8, AGBL1, GKN2, MMRN1, BCO2, VMP1, COX15, SPAG1, UGDH, PLCZ1, EPX, PHC1, FABP2, PCDHGB3, SPMIP3, ZNF155, CLUL1, GBP7, MMEL1, PCDHGA5, UGT1A9, ICAM3, MTFR2, ZNF215, NEDD4, SERPINB3, LAIR1, RAD1, PSG6, SIAE, RHBDD1, PSG3, GPATCH3, TM9SF1, ABHD14B, TCTN3, HTR3B, FAM194C, EFHC1, SPACA9, MKNK2, SIGLEC9, LIPK, SLC30A8, WHR1, ABCA9, PLA2R1, POP1, ZNF704, VIPR2, OCEL1, CLCNKB, TMEM62, ZNF729, HTRA4, DHX57, MYO7A, MRPS27, PLET1, ACSM2B, LTBP2, MITD1, IL17RC, SERPINB13, PTH2R, CAPN1, ATM, PTPN13, DNAAF2, ALPK2, SMTNL1, TFPI2, TRIT1, CCDC68, ANKRD27, SVOPL, SCIN, MYO1A, TTC16, TRPM8, ZRANB3, ACOX2, TMPRSS4, TULP2, GPT2, NSMAF, MCEMP1, CCDC77, KLHDC1, DEFA6, XYLB, CCNC, CPB1, WDR64, SERGEF, SLC15A2, ERC2, UGT1A7, PCM1, PSG4, MDH1B, KIAA1755, LDLRAD1, CATSPER3, PLA2G4C, CNGB3, CBLC, ASS1, SLC17A1, ABRAXAS1, TMC3, FSTL3, SERPINB10, GNPAT, PSKH2, HELB, CFHR4, SLC22A1, PLEKHB1, HAX1, DDX10, FCER2, NLRC3, UGT3A1, TIMMDC1, PYGM, NDUFAF7, CRTC1, LRIT2, AP4S1, FHOD1, GAL3ST2, IL33R, LRRC71, CDKL2, CALHM2, AVPI1, CCNJ, SULT1C3, ASPM, KCNK17, SHISA5, PLA2G4F, SEPTIN12, ARHGEF10L, ZNF175, CYP3A5, GPN3, AMPD3, ARIH2, EME2, MIB2, SEC23B, MYOC, RNF175, PDGFD, MIB1, ACSBG2, DHDH, BCO1, RABEPK, SYNE3, SOHLH1, CES3, ACER2, ATP5MJ, CPZ, KRT26, C19orf44, CNTRL, FASTKD1, IAH1, C1orf50, SLC10A6, PEX13, HEXA, ADAMTS13, NEK1, AZGP1, WDR6, CA12, LCLAT1, TDO2, STAP2, PRG2, MINDY1, NRDE2, RAD9B, SLC39A5, DHX34, PPEF2, TPRX1, AGXT2, CAPN3, ASTN1, IL5RA, ZNF396, ERICH6, P3H1, CDH17, SLC9C1, RSRP1, KASH5, ATP2C2, CIZ1, BRME1, CTNS, WDR31, NOC3L, LRRIQ3, WDR97, FZD6, SH3BP2, C8G, IDUA, AGMO, NINL, FARP1, TEX26, TRIM58, NOB1, TMEM44, TBC1D9B, COL10A1, SPINK1, ENTPD4, DAO, PADI2, LONP2, SETD2, LAMB3, C8orf76, GPHA2, KRT33B, NAALADL1, KCNAB3, NUDT7, CRYZ, PACRGL, MYOM2, CYP11B1, ELF5, NLRP6, MGAM, ELMO3, ME2, HRC, C5orf34, LCN6, BPIFB6, QPCT, BHMT2, PMPCA, ZNF229, CLGN, SLPI, MYOM3, RNF157, BAG4, CD8B, OARD1, CXXC1, PRSS1, KHK, GCFC2, PDE1B, ENTREP1, ART3, QRFPR, ERCC2, PLCE1, MST1R, RAB19, CMYA5, SLC17A4, CUZD1, SEMG1, MZF1, PARP4, CRYBA2, C1orf53, NEIL1, DENND1C, SLC27A5, CRNKL1, TIMELESS, LSR, SMARCAL1, GBP2, HSD17B14, HOMER3, KHNYN, FGFBP2, SPINK13, UMOD, LRRC27, KRTCAP2, TREH, GNLY, NT5C1B-RDH14, MST1, STX10, WNT11, CTSF, OLFML2B, RP1L1, DHCR7, USH2A, CCDC30, LILRA4, ADGRE1, TEPSIN, PTCD1, FAM25A, UNC93A, SEZ6L2, PSMD5, C2orf80, MCPH1, CIP2A, F11, G3BP2, TRMT61B, CYP4F11, SLC22A11, FAABTP, C5orf46, C1orf185, PIF1, EXOC3L4, FADS1, ZNF142, SLC2A7, GOLGA3, C5orf15, SUGCT, UACA, FCRLA, TRNT1, ABCG8, BRIP1, GRAMD1C, C11orf86, SPINT1, OPA1, CPAP, BCL2L12, MAPK13, FBXO27, RANBP17, LSG1, SETD9, ACSM6, AMZ2, NEK2, ANO2, TMPRSS12, AMT, C2orf68, CPA6, PCDHGA3, MPZL2, SLC9A4, AKR7L, ZMAT3, GALNT6, PRODH2, ATG4D, EFCAB7, IFI44L, TMEM170A, C18orf54, WRN, SEC16B, ACMSD, PCK2, CATSPERG, NUP133, DDX51, CLCN2, CUL7, SUSD1, BBS7, HKDC1, RNF10, CDC6, BOLL, SLC22A4, DTX3L, GANC, CNTLN, ZNF862, ERICH3, ANGPTL6, GNL3, SLC26A8, TMEM270, CEP95, PMS2, LCN12, IL33, CCBE1, MLKL, INPP5B, TMT1B, MROH2B, TMC2, MTHFD2L, WDR27, C8B, FABP4, KIF16B, FAHD1, ABCC2, ATP1A4, CLPTM1L, PRDM2, VPS13A, ETV3L, NLRP2, MRS2, PLD2, ITGB6, RMDN2, METTL2B, SIRPD, BBS2, CYP2F1, CST8, SACK1A, VWA7, SLC2A8, C20orf173, ABITRAM, LCNL1, TRPM4, LZTFL1, PLEKHG4, CCDC78, CFAP90, LPO, TXK, UNC45A, ANO7, NGLY1, MMP15, ADH1A, LGALS3BP, CEP112, HABP2, SH2D1B, AURKAIP1, GHITM, CLCA4, MTA2, ESYT1, TNNI3K, PPAN-P2RY11, RMND5B, NME6, PCSK4, CRYGN, ZNF550, DTWD2, TGM6, GRK7, MRPL28, DCDC2B, MMP8, C9orf152, CROCC, NR1I3, DAND5, STYXL1, LPA, BTNL2, GALNT8, CDK15, TFEC, TNFRSF10A, AP1G2, DEUP1, PANX3, TMEM252, CAB39L, STXBP3, DLL4, ZIK1, ALDH3B2, ZNF80, CLCNKA, IQGAP2, PTGDR, SLC27A6, PKD1L1, CHCT1, SIN3B, CPA4, MYCT1, KCNK7, IFT172, SLC38A6, ECH1, PROSER3, DRC5, CXCL8, ANXA5, GCA, NME8, BMAL2, LRG1, MYG1, OCM, DPEP2, YIPF7, ECI1, TMEM54, RPA2, CCDC7, NOP14, UCP3, LRIT1, ADGRV1, COL21A1, DEPDC7, BICDL2, TADA1, C7orf33, BAIAP3, SHCBP1L, RHBDL2, PHKB, ANKIB1, TEX35, PIP4K2C, DQX1, MYH15, HINT3, ALPK3, APOC3, TOGARAM2, C9orf43, ALS2CL, GSDME, GATB, MTR, EAF2, NEBL, SEC31B, ZNF493, TRIM65, PSRC1, BFSP1, LGALS8, SCN10A, RNASEL, SDHAF4, AGR3, MLH3, SBNO2, SYTL2, KALRN, FKBP10, NEIL2, DPY19L4, MYBPHL, CIMIP2A, IGHMBP2, PPM1H, NLRP12, TMF1, KLB, MADD, ARAP2, CCDC28A, CMTM4, TAC3, SLC13A1, CCL26, NOX3, RHBDL1, ZSCAN21, SDCBP2, WDR49, IFRD2, RNF213, PEX11G, ROS1, ALKBH3, PLEK2, FAN1, C1QTNF12, MRNIP, AAAS, STK16, DNAI3, NDUFB4, MVP, HYAL4, ENPP5, KRT84, KLRK1, IL17F, DGKE, SPG7, ETV7, KRT75, RSPH6A, ZNF417, HK3, SNX31, C12orf56, AURKC, BTNL8, COL22A1, RLN3, TTC22, ZNF135, SH2D6, RBM48, ANKRD53, FLAD1, SLC8B1, TRIM6-TRIM34, TEKT2, SELENBP1, CD160, MLF1, PREPL, PNPLA1, STOML3, ECRG4, ZNF354C
